Paper: PMC2276496
Source: Rummagene, which extracts columns of genes from supplementary tables. Genes are given as human symbols even where the study used another organism, and not in the table's order.

Column: 1471-2164-9-98.nxml--Gene_Symbol
Caption: score and the procedure to obtain it are elaborated in the Methods section. Table **1**  10 identified probe sets with the lowest ranked scores for discriminating CAN vs. Normal allograftPVALBSSX2IPSLC25A4TNIKSONHCA112NAPAPCBD1DEFB1DIABLO
Genes (10): NAPA PCBD1 TNIK DIABLO DEFB1 SLC25A4 TMEM176A SON SSX2IP PVALB
